Paper: PMC12020064
Source: Rummagene, which extracts columns of genes from supplementary tables. Genes are given as human symbols even where the study used another organism, and not in the table's order.

Column: 40478_2025_2008_MOESM24_ESM.xlsx-DMP_Probes_10samples_0_4_Genes-Gene_Name
Genes (147): UBE2H, BTD, ZSWIM1, LMO7, ANLN, SSBP2, ZNF827, AMPD3, FAH, HEG1, CMSS1, MED20, CRADD, MYEOV, AP1S3, GJC1, CTNNA2, RAD18, CELF2, CCDC122, RPTOR, IKBKB, MBNL1, TRAK1, FHL2, MYOF, EML6, LDB2, TCF12, ABCC1, NEK1, CDK7, ABHD12, SNX25, RCSD1, RAPGEF1, LDLRAD3, PRKAG2, ZNF655, MSANTD3, SLC16A12, ASCC1, IL31RA, ZBTB7C, ITGB1, DDC, SOD2, GLIS3, UBR4, ASIC2, PTGER4, ANXA10, SEC23B, FEZ2, TFPI, RUNX1, FMN1, GTF2F2, BBX, MITF, ARID5B, CLASP1, MRTFA, ARHGAP26, IGF1R, LRRC3C, LARP6, MACROD2, MAD1L1, BMPER, STPG1, ROR1, LIMA1, RREB1, DDR2, AHNAK, SMOX, PSMD2, INPP5A, AOAH, NAV2, HLF, SRGAP1, NEDD4, GRAMD1B, GLDC, KAZN, MED12L, DYNC1LI1, CPEB3, UNC13B, FARP1, INSYN2A, CAMK2D, IL18, CDCP1, MAP3K4, PRKCE, EPB41L4B, SUSD1, HMGA2, MAP2K4, COL21A1, DOCK10, FILIP1, BASP1, IFFO1, CFLAR, CATSPERT, CCNY, EIF3I, PIK3CD, SCN9A, CEP170, MED1, CFAP251, ABCC4, BACH1, ZNF19, EFR3B, RTTN, PDHX, HYCC1, SMIM14, SCARB2, MAML3, AHR, DOP1B, ATE1, TMEM217, PLEKHA8, NBEA, SMAD3, ITGA11, SLC35D4, ABL2, TMEM217B, CLSTN1, CMPK1, EVL, OSMR, CPQ, INO80C, MACF1, MPP4, NTN4, PPCDC

Column: 40478_2025_2008_MOESM24_ESM.xlsx-DMP_Probes_10samples_0_2_Genes-Gene_Name
Genes (1059): RNF216, MAP4K3, AKAP6, EPB41L1, GSAP, PIGT, XPO7, ADAMTSL1, XPO1, CCDC73, MAST4, NFIC, RNF170, KIAA1549, STEAP3, KIF13A, ANKFN1, TTN, ADGRL2, EFEMP1, SLC16A5, NOP58, BCKDHB, WDR86, TLN2, LRRC69, CDK14, ZFHX3, RAP1GAP2, CTDSP1, GPN1, CYB5R3, CDK2AP1, TAGLN3, ZNF774, PRDM10, GAREM1, DPEP2, CLCF1, CDC14B, ADAMTS8, CRACDL, STAT1, GRK5, BAHD1, SLC4A10, MIDEAS, AP2B1, CACNB4, ADHFE1, CFDP1, HECW1, MAP2K4, KIAA1549L, RFC1, DZIP1L, RTN3, NEDD4, MSI2, ITGB1, ATE1, AGBL4, TRPS1, SORBS2, ZFYVE28, LOXL2, PRICKLE2, MRTFA, PCDHGA3, TINAG, TNIK, CCDC3, DENND4A, RALB, ACOX2, PUS7L, EEIG1, PRRX1, INPP5A, GLRA3, CORO7, C2orf76, EIF4G3, PFDN1, LRPPRC, ENOX1, PRORP, ALK, DIS3L2, JADE2, SBSPON, ADAMTS18, NAV3, NDRG1, NOTCH2, EPB41L4B, NAB1, ZNF19, DCDC2C, SEPTIN9, TRIM8, BTBD16, SATB2, FBXL13, TMEM52B, ADAM10, MKLN1, CDK15, NBL1, KIAA1217, GNAI1, PCDHGB7, NR6A1, EVL, PCDHGB4, CARD10, DDX10, NTN4, RGS20, TMEM217, COL28A1, ABHD6, ITGB8, NF1, CD59, DUSP14, ABTB3, KIRREL3, DDR2, TP63, B3GALT5, MAGI2, FBXL7, SOD2, EFR3B, DENND2B, TMEM217B, GNA12, KCNMA1, PACS1, WWOX, DLEU7, HSPBAP1, CTBP2, STPG1, ZMAT4, RPL39L, MTRR, LMO7, SHC4, PIK3CD, ELK3, INO80C, LRMDA, MYH9, GPRC5A, FAM234B, CTNNA2, FRMD4A, FER1L5, PAQR9, VPS13C, LIMD1, MTAP, CRADD, SHC3, AOAH, LEPR, DAZAP2, LGI2, FARP1, CLNK, TANGO6, UBE4B, PXN, PGD, FGD6, VLDLR, CYP26B1, LDB2, IFFO2, PRKAB2, NEURL1, USH1C, PIK3C2B, SLC9A9, ANXA10, RBMS1, GPER1, GLIS3, ATOX1, ACTL8, ZC3H4, STAMBP, FLI1, ECE1, TSPAN9, BTD, RNF180, HMCN1, TRAK1, TPCN2, SNX27, SULF2, CORO1A, MBNL1, NEDD4L, FMNL2, MATN2, TANC2, HMBOX1, MTHFD1, SHLD1, LOC400499, PCDHGA9, DENND5A, TLK2, CPED1, CFLAR, MAPKAPK3, ZNF365, ZNRF3, MXRA8, COL21A1, WWC1, CMPK1, RAPGEF4, VPS13D, ARHGAP18, SIK2, NEK11, DMGDH, SPRYD3, MAIP1, SNX31, RAD51B, ELAPOR1, HMGA2, EBF2, MMP16, UBE2G1, RB1, ELAC1, PCDHGB1, GPD2, ADTRP, DDC, COX6C, RERE, DAPK1, CORO1C, EYA2, SIL1, PELP1, APOLD1, JAK1, PPP2R2C, BCAR3, PGR, CNTNAP2, SPARCL1, RASSF3, PDE4B, ACBD5, GRAMD4, RASD1, GBF1, AEBP2, PPCDC, FOXO3, ABTB2, ANKS1B, SETBP1, CLDN4, ABCC4, ITGB6, VWA2, CHSY1, PLEKHA6, MTSS2, SLC45A4, MED1, SLC39A11, RBPJ, ASIC2, R3HDM2, NCOR2, OSBPL9, BCL2, SMARCAL1, PCDHGA7, HECW2, ADGRL3, SAMSN1, DHRS12, PPARGC1B, NANS, ACOT7, UST, RCAN1, PCM1, TRIOBP, THADA, ANO6, HSPA4L, LYVE1, LSAMP, TTC7B, RNF215, CYFIP2, ST14, ERI1, ERC1, NTM, PLEKHA7, IQCK, RALY, ANTXR1, CCDC174, MBNL2, PLCXD2, PLEKHA8, GTPBP1, PRR12, PITPNM2, MYOF, RGS3, AHI1, ANO1, MYL6, PCDHGB2, FBN1, RAPGEF2, CREB3L2, CATSPERT, TBC1D5, CRTAM, RREB1, HRH1, GCOM1, RAP1A, SIRPB1, AMPD3, GLI2, CDH18, SSUH2, MYO1D, COTL1, SMAD3, STC2, MRPS14, MYO5B, CORO2B, ERBB4, PARVB, WDFY1, PRR5L, KCNC1, DDX25, SLC10A7, CMSS1, PCSK6, ETNK1, PARN, VTI1A, GIPC2, PSMD11, CFB, PCDHGA6, TMEM131, UBR4, KIF13B, TMEM51, ADSS2, RTTN, PCDH9, HEG1, PLXNA4, CXCL14, DOP1B, CA12, SLC4A8, PHACTR2, MYO10, CAMKK1, MAP3K7CL, ZNF706, IRAG1, NMRAL1, IFFO1, SHISAL1, FOXP1, DOCK1, SPIRE1, TTC9, ZNF609, CADPS, CAB39, TMC1, USH2A, XDH, CRIM1, DHCR24, SLC47A1, TNIP2, DVL3, FHIP2A, LNX1, RIN2, CCDC82, GPT, ARFRP1, RYBP, THSD7A, ORC2, LARP6, SPATA7, CFAP298-TCP10L, DOCK2, SUSD1, ADAM19, ASTN2, FOLR1, ZHX3, GJC1, SYTL3, LIMA1, TFPI, PXDN, ATP9B, RELN, LSMEM1, WDFY2, ZMYM4, CAST, DCAF5, ALDH1A2, ANLN, RHOT1, SLC48A1, CDK7, EYS, AHNAK, AHR, EPG5, UPK1B, ARHGAP15, SBNO2, ATP6V0A1, SCN7A, ITPKB, INSYN2A, ADORA2B, NME7, FYB1, TMEM273, PIEZO1, MAML2, CCNE2, PLAU, SIPA1L1, PDGFB, GPATCH1, PPT1, HSD17B12, LPP, FGF1, CHST3, MYPN, PLEKHG4, JAM2, PHLPP1, SNX8, FER, SMOX, PFKFB3, PRDM5, FHIT, ATP8B1, LEPROT, KIAA1755, PITPNC1, COA1, MOB3B, DCLK2, URB1, ATG3, SLC6A6, ARSB, MED12L, MAP4, IGF1, ATF3, TENM2, B4GALT5, CACNA1A, PDLIM5, RDX, PRUNE2, F2RL2, UBE2H, MCFD2, KAZN, CCDC122, CHN1, NOS1AP, BMERB1, SCARB2, TMEM204, MYOM3, HIPK2, SIK3, TRIO, MAP3K14, HMOX2, CCDC9B, RRAS2, EPHX1, ITGA11, KCTD7, ABLIM1, SLC44A1, SRGAP1, RAD9A, PNPLA1, HDAC1, MAP2K6, TOX, GTF2F2, PLOD2, NCK2, C2orf69, DOT1L, SEMA3A, SH3TC2, SUN1, OXR1, DISP1, RAD18, CALU, CUL9, NT5E, KIAA1671, SNED1, DDX47, ATP6V0D2, MACF1, GNPTAB, AGXT2, TBC1D19, MYEOV, SSH2, PPARD, GNAT3, TBPL1, ASRGL1, ARHGAP35, PGM1, RP1, AFAP1, SFXN5, ZNF655, SEMA3D, CDA, DGKD, FMN1, TMEM25, CSGALNACT2, DISC1, NEXN, WDR1, CDC73, LRIG1, SLC16A12, VAV2, SHB, SMARCC1, SMOC2, PKM, UNC13B, PSMD2, TPK1, EPS8, NAGK, LGALS8, DDX31, FCHSD2, PEDS1, SLCO2B1, CEP152, ADAMTS6, IL18, TXNRD2, DST, AIG1, TOM1L1, SCNN1A, PCDHGC3, PI4KB, BBX, WT1, COL18A1, STX7, DOCK7, STMN1, LAMB3, SPTB, NFYC, COLEC10, FHL2, IL34, RIIAD1, CAPZB, ZBTB17, ANKRD13A, SAMD13, GRM1, CORO7-PAM16, PPP2R3A, LDLRAD4, MYRIP, CAMK2D, TCF4, KCTD15, SYNDIG1, EML4, FOXN3, SRBD1, DAGLA, PCDHGA4, EIF3I, EHD2, PTGER4, SAE1, CHD9, GNAQ, ATXN1, PCDHGA11, ANK2, RABEPK, CDC50A, URGCP-MRPS24, ZMIZ1, SORBS1, DNAJC17, PTPRK, BAIAP2L1, CDK5RAP2, PCDHGC4, ARHGAP42, USP10, KLF2, CDK6, INCENP, BACH1, MICAL2, HLF, GSE1, RAB40C, AQP5, S100A4, MCC, NCOA3, SCFD2, MET, IRAK2, MVP, RBM19, PAPPA, RND3, NTNG2, PCED1B, DAP, MBP, REN, TPX2, RETREG1, SH3PXD2A, KIDINS220, PLCE1, CELF2, CCNH, MRPL33, CLASP1, SNX25, MPP4, SYT16, RXFP1, PLXNC1, CLNS1A, EIF2B3, PCDHGB5, SPAG17, SPOCD1, MTMR3, SPRR2E, PISD, JRK, NPAS3, FOXP4, MCPH1, RPTOR, TBC1D4, AAK1, PCDHGA2, CCN5, ST7L, PRKCH, EML1, NINL, ARK2N, DPH6, VMP1, PDHX, IL31RA, PPP1R14C, NAV2, FTO, EPB41, ITGA5, KCNB2, CCNY, SLC22A23, TMCO1, PCOLCE2, KIFC3, DNMBP, MBD5, CAV2, SLAMF7, MPDZ, ANKH, MAP4K5, SAP30BP, BCL9L, RMDN3, PPFIBP1, NREP, DGKI, ETS1, SH3D19, MASP1, MARCHF8, MYO1F, DPF3, CFAP298, FAM167A, CDKAL1, FILIP1, PARD3B, ITGA6, MAD1L1, MAML3, RNF121, ARFGEF3, EXOC6B, NID1, DAB1, ABR, DIP2C, ZSWIM1, MOGAT1, MAN1C1, SESN1, CDCP1, TCF7L2, CPE, ABCC1, RAB31, BASP1, ATP2B4, MAP3K20, ME1, RCSD1, EBF1, ATXN10, EHD4, ZBTB7C, PTPRC, ERG, SEMA3C, LRRC3C, SCN9A, DNMT3A, SLC25A21, SPRED2, TMCC2, CABCOCO1, PEDS1-UBE2V1, SCUBE1, GINM1, ARHGEF10L, ZNF175, PEX14, SND1, FEZ2, ZNF827, PCDHGA8, CLSTN1, PCDHGA5, ADAM12, ARID5B, TANC1, CCDC186, CCDC171, NUMB, STAT5B, BIN1, ABI1, GRIN2A, ALOX5AP, DENND3, TCF12, ST3GAL3, ZFPM2, PDE6A, SLC35D4, TRAPPC3, ATP2B2, SMARCD1, TRAF3, TRABD2B, LRP1B, GRK2, STON2, EVA1A, PRIMPOL, PCDHGA1, FSTL4, MAP3K4, STIM1, NUCB2, DOCK10, LRBA, RRBP1, CBLB, CPQ, TNC, PLEKHG3, ITPR2, DHRS3, PRKG1, HHAT, EPB41L3, PARD3, S100A2, NEK1, BMPER, STEAP1B, DGKH, ADCY5, TNRC18, LPAR3, TADA2A, CDC16, RGS4, MYO5C, IREB2, GRAMD1B, AUTS2, CRMP1, HK2, KRT7, TSKS, C1GALT1, DYNC1LI1, IGF2BP2, LOC128092253, AXL, RAB3IL1, PLAT, TTBK1, ZNF438, NPAS2, RABGAP1L, EEF1E1, PTPRN2, ABL2, RUFY3, CELF1, ROR1, ANKRD55, MYZAP, PDGFC, SORT1, ARPIN-AP3S2, OTOP1, TBXAS1, PCDHGA12, FAH, VWF, NCOR1, PLXNA2, NSUN6, CDH11, SULF1, CACNA2D3, CFAP251, SMIM14, MARK3, TMF1, PRX, E2F4, ZNF425, NDST1, APBB2, APP, NSMAF, RUNX2, TMOD2, B3GNT5, FHOD3, ABL1, RAPGEF1, PRKAG2, PALM2AKAP2, CCSER1, MSANTD3, CPA5, EFCAB11, AFAP1L2, SGPL1, RUNX1, ITGB5, PRKCE, PC, MAP2, TAFA2, PPP2R2B, BABAM2, SORCS2, ASAP1, KCMF1, FMO2, PCDHGA10, AHNAK2, FGGY, EXOC1, ARHGAP26, CELSR1, L1TD1, UTRN, MED20, NPLOC4, ARHGAP17, URGCP, ENSA, DLC1, HYCC1, TRAF3IP2, AP3S2, MITF, SPOCK1, EML6, PPP2R2D, PALLD, TFG, SLX4IP, GPC5, ATP13A3, DCLK1, SH3BP5, CPEB3, IKBKB, PTGFR, HDAC9, DYM, LAMA2, ASAP2, IGF1R, DENND1A, FHAD1, ZFAND3, PKD1L1, MLLT3, ZNRF2, MCCC2, CEP112, CLIP1, PTP4A1, MICOS10-NBL1, SLC22A1, SLC38A11, ACIN1, CROCC2, GFPT2, CPNE4, TOM1L2, FAM177B, SEC23B, CEP170, LDAF1, NBEA, THSD4, TGFB2, CEP131, COPS8, SLC5A10, MYO1B, SKI, LPCAT1, NMNAT2, CSGALNACT1, GLDC, PCDHGB3, SIRPA, SCMH1, CREB5, JDP2, AP1S3, TSPAN18, ADGRF5, EDEM2, MPP7, CAV3, DUSP5, FAM168A, SASH1, CD109, TTC39A, PCDHGB6, ERI3, FKBP5, CMTM8, LPIN2, AMZ1, C6orf132, EDAR, ATG14, MAPRE3, CUL2, FCSK, ENTPD6, LDLRAD3, ANKEF1, TAB1, PTPN14, SSBP2, ZZEF1, ASCC1, ADGRV1, GRIA1, OSMR, POLQ, ARHGAP29, ARHGAP32, ITPK1, ABHD12, PRPSAP2, SCPPPQ1, EFCAB14, SMG6, COL5A2, STRADB, MACROD2, GSG1L, PLLP, MTA3, SLC26A7

Column: 40478_2025_2008_MOESM25_ESM.xlsx-0_4_Hypomethylation-Unnamed_1
Genes (134): ARID5B, HYCC1, LRRC3C, RAPGEF1, COL21A1, SNX25, SUSD1, CFAP251, CDCP1, DDR2, SMIM14, ITGA11, IGF1R, KAZN, PIK3CD, MRTFA, SOD2, CEP170, ABL2, BTD, ZBTB7C, CDK7, IFFO1, ZSWIM1, AMPD3, CTNNA2, MACROD2, PPCDC, EPB41L4B, IL31RA, CLSTN1, ANXA10, SMAD3, ABHD12, INO80C, MED1, LDB2, CATSPERT, MED12L, EVL, NEDD4, LDLRAD3, AHNAK, HMGA2, HEG1, DOP1B, CELF2, ABCC4, MAML3, INSYN2A, LARP6, DOCK10, TCF12, EFR3B, GLIS3, CFLAR, ANLN, ZNF827, CRADD, PLEKHA8, CAMK2D, ITGB1, FEZ2, STPG1, FAH, DDC, SSBP2, ROR1, RAD18, TMEM217B, NTN4, FARP1, MACF1, RTTN, BACH1, BASP1, CCDC122, TFPI, ABCC1, RUNX1, PTGER4, FILIP1, GJC1, UNC13B, CCNY, FMN1, MPP4, LMO7, EML6, BMPER, PSMD2, AOAH, EIF3I, SLC35D4, PRKCE, IL18, CPQ, GLDC, MITF, GTF2F2, SLC16A12, RPTOR, PDHX, MBNL1, UBR4, SCN9A, LIMA1, MYOF, RREB1, MAD1L1, SCARB2, CLASP1, ARHGAP26, ASIC2, UBE2H, ATE1, MSANTD3, OSMR, TMEM217, ZNF655, IKBKB, MAP2K4, INPP5A, AP1S3, PRKAG2, SEC23B, TRAK1, BBX, SRGAP1, ZNF19, SMOX, MED20, FHL2, MYEOV
